Paper: PMC9784772
Gene lists read by software from the paper's tables and supplementary files (Rummagene). Names were converted to human gene symbols, whatever the organism studied; row order is not kept.

Column: spectrum.01270-22-s0001.xlsx-Table_S3-Unnamed_2
Genes (134): ACTA1 ACTB APLP2 APMAP APOL1 ARHGAP45 ARHGAP6 ARHGDIB ATOX1 AZU1 BOLA2 C3 C4B CA1 CALD1 CAMK1 CCDC80 CCN2 CHI3L1 CLC CNN2 CORO1A CORO1C CPB2 CPN1 CRKL CTTN DBI DBN1 DBNL DEFA1 DYNLL1 EEF1D EIF5A ELANE ELN F13A1 F2 F5 FBLN5 FERMT3 FGA FGB FGG FKBP3 FLNA FSTL1 FYB1 GAPDH GP5 H2AC6 H3-3A H4C13 HBA2 HBB HBD HLA-DQB1 HNRNPK HPSE HRG IGFBP3 IGFBP5 ILK INF2 ITIH4 LASP1 LGALSL LOXL1 LRRFIP2 LTF MANF MAPRE1 MAPRE2 MPIG6B MSN MST1 MTDH MTSS1 MYL6 MYO9A NEDD8-MDP1 NHERF1 NME1-NME2 NRGN PARK7 PCBP1 PDGFA PDLIM1 PDLIM7 PF4 PF4V1 PGLYRP1 PPIB PRDX5 PRG4 PRTN3 RAB11A RAB15 RAB27B RAB7A RARRES2 RGCC RNASE1 RNASE2 SERPINE1 SH3BGRL3 SIGLEC16 SLC9A9 SLPI SNAP23 SNCA SPARC SPINK7 SPON1 SPP1 SPTBN1 ST6GAL1 STIM1 STX7 SUMO4 TGFB1 THBS1 TLN1 TMSB4X TPD52L2 TPM1 TPM2 TPM3 TPM4 TREML1 UBE2L3 VASP VCL ZYX

Column: spectrum.01270-22-s0001.xlsx-Table_S6-Unnamed_2
Genes (133): ACTA1 ACTB APLP2 APOL1 ARHGAP45 ARHGAP6 ARHGDIA ATOX1 AZU1 C3 C4B CALD1 CAMK1 CCDC80 CCL16 CCN2 CDC42 CDHR2 CNN2 CORO1A CORO1C CPB2 CRKL CTTN DAG1 DBF4 DBN1 DBNL DCTN2 DEFA1 DIAPH1 DNM1L EEF1D EHD3 EIF5A ELANE ELN EMD ENPP2 F13A1 F2 F5 FBLN5 FERMT3 FGA FGB FGG FKBP3 FLNA GAPDH GP5 H2AC6 H3-3A H4C13 HPSE HRG HSPB1 IGFBP3 IGFBP5 IGFBP6 ILK INF2 IRAG1 ITIH4 KRTDAP LGALSL LOXL1 LRRFIP2 LTBP1 LTF MANF MAPRE1 MAPRE2 MEPE MPIG6B MSN MST1 MTDH MTSS1 MYO9A NEDD8-MDP1 NHERF1 NME1-NME2 NRGN PCBP1 PDGFA PDGFB PDLIM1 PDLIM7 PF4 PF4V1 PGLYRP1 PPIB PRDX6 PRTN3 RAB27B RARRES2 RNASE1 RNASE2 RNASE3 RPLP2 SELENOP SH3BGRL3 SIGLEC16 SLAIN2 SLC9A9 SLPI SNAP23 SNCA SPINK1 SPON1 SPP1 SPTBN1 ST6GAL1 STIM1 STX7 SUMO4 TF TLN1 TMSB10 TMSB4X TPD52L2 TPM1 TPM2 TPM3 TPM4 TREML1 UBE2L3 VASP VCL YWHAQ ZNF185 ZYX

Column: spectrum.01270-22.pdf-2-Name
Genes (15): AZU1 C3 C4B CPB2 DEFA1 ECM1 F2 F5 FERMT3 HRG PGLYRP1 PRTN3 SLPI SPP1 TLN1

Column: spectrum.01270-22.pdf-3-Name
Genes (11): CCL16 COTL1 CRKL F13A1 FGB FGG FLNA GP5 IGFBP3 PF4 PF4V1
